Gene lists read by software from the paper's tables and supplementary files (Rummagene). Names were converted to human gene symbols, whatever the organism studied; row order is not kept.

Genes (39): ADAMTS15, ANGPTL4, ADGRD2, ACAD9, ADAMTS14, ABCA1, ADPRHL1, A4GALT, ACHE, ADAMTS5, ANKLE1, ACTA2, ANKRD10, ACTA1, AKR1A1, ABCG1, ALDH7A1, ADAMTS20, ACAT2, ACOD1, ACER3, ANGPT4, AFAP1L1, AMPD1, ABCC9, ADAMTS1, ACSL1, ABCB10, ABRA, ADAMTS4, ADAMTS13, ACTN2, AFF2, ALPK2, ADORA2B, ADAMTS9, ADM2, ACTC1, ADAMTS3
Column: 12915_2024_1993_MOESM2_ESM.pdf-9-gene_name

Genes (36): C1QTNF6, BCL2, BUB1B, C3, BIRC5, ARHGAP19, BLK, BRCA1, AURKB, BCO2, BORA, BLM, ARHGEF39, STMP1, C12orf75, BATF, C1orf116, ANTXR1, CA5A, C10orf71, APOF, ATP6V0D2, C6orf58, BID, ANO6, ARX, ARHGAP11B, AQP1, BUB1, BDKRB1, ANXA5, ARHGDIB, BARD1, ARHGAP28, ARC, C11orf87
Column: 12915_2024_1993_MOESM2_ESM.pdf-10-ANLN

Genes (35): MCM6, LRRC17, MEF2B, MGAT4B, MELK, MFSD12, MEF2C, MCM5, MGAT5B, ME1, MAP7D2, LRRC75B, MICAL1, MBP, SLC49A3, MIS12, MKI67, MIF, LYZ, MAPK13, LYPD1, MCOLN2, MCRIP1, MECOM, MAN1A1, LSAMP, LTBP2, MID1IP1, LPL, MCM3, MASTL, METTL23, MCM2, MFAP5, MCTP1
Column: 12915_2024_1993_MOESM2_ESM.pdf-10-LOC770392

Genes (38): CD200R1, CD72, CENPP, CDC20, CDKN2B, CAMK2G, CDCA7, CDK15, CDC6, CASQ2, CDKN2A, CDH17, CBX5, CBLB, CCBE1, CDH13, CDK1, CELA2A, CCDC160, CCL5, CDCA3, CENPE, CCNB1, CD9, CAMK2D, CCK, CD274, CCNB3, CDC7, CDK2, CDCA2, CAPN3, CENPL, CCL26, CENPA, CDKN3, CENPI, CENPF
Column: 12915_2024_1993_MOESM2_ESM.pdf-11-CALD1

Genes (33): MYL1, MPEG1, NCAPG2, MYL11, MYF6, MRPS6, MYH15, MST1, MT4, MT3, MPZL2, MYLK2, MYF5, MYL4, MRNIP, MYBPC1, MYBL1, MYLK4, MRPS31, MYOM2, MOB3C, MSH2, MYOM1, MYPN, NCAPG, MVK, NCAPD3, MMP2, MTNR1B, MYOCD, MTBP, MYBPC3, MMP10
Column: 12915_2024_1993_MOESM2_ESM.pdf-11-MLANA

Genes (41): CPLX1, COL24A1, COL16A1, CPEB1, COL3A1, COL19A1, CPE, CRIP2, CRH, CKAP2, CLMP, COL8A2, CLDN1, COL6A1, CHGA, CRISP2, CPEB4, CNTNAP1, CRIP1, CFH, COL6A3, COL12A1, CSF1R, CMYA5, CPZ, CHCHD10, CENPW, CISH, CHAD, CKS2, CPN2, CEP55, CRABP1, CKS1B, CIT, CRAT, CILP, CFAP100, CSRP2, COL11A1, CNTN4
Column: 12915_2024_1993_MOESM2_ESM.pdf-12-CENPS

Genes (40): NUF2, NEIL3, P2RX4, OPCML, NTRK1, NID2, NIPAL4, NPPA, NDST1, NKX3-2, NPNT, NMRK2, NOS2, NLGN4Y, COXFA4, NFKBIA, NTN1, PAQR7, OAZ2, NDC80, NHP2, NKAIN4, NOXO1, P2RY2, PAG1, NUSAP1, OSR1, PAQR8, NDNF, NELL2, NINJ2, NPL, ORC1, NT5C1B, NPAS2, OLFML2B, OAF, NFATC2, NEK2, NEB
Column: 12915_2024_1993_MOESM2_ESM.pdf-12-NCAPH2

Genes (39): CSTB, TASL, DUT, DGKH, DUSP1, DBNDD2, DTL, CYP26B1, ECT2, DEPDC1, EDNRA, DIO3, DCTD, DNA2, DHFR, DIO2, CXCL14, DHCR24, DNAH12, DEPDC1B, CYGB, CYP24A1, DCLK2, DERA, DTNA, EDA2R, DHRS7, CUZD1, DAB2, CYSLTR1, DLGAP5, CYBB, DGKG, CSTA, DENND5B, DIAPH3, E2F8, DRD3, DAAM2
Column: 12915_2024_1993_MOESM2_ESM.pdf-13-CSRP3

Genes (41): PODXL2, PCDH9, PLK1, PLBD1, POLE, POLR2L, PCNA, POLD1, PRC1, PLXND1, PPFIBP2, PRR15, PREX1, PHGDH, PLA2G4A, PLEKHS1, PLA2R1, PEBP1, PI15, PMP22, PROK2, PDGFB, PNPLA1, PIK3R3, PLEKHM3, PDGFRA, PLEKHN1, PLPP3, PLCB1, PRKAA2, PPP1R3A, PRR11, PDPN, PBK, PIF1, PRDX1, PCSK1, PDE4C, PLK4, POPDC2, PKMYT1
Column: 12915_2024_1993_MOESM2_ESM.pdf-13-PAX7

Genes (39): FAH, FANCL, EPHA5, EPHB2, GASK1B, ERBB4, FAM162A, FABP7, FABP4, FAM110C, FABP5, F2RL1, EFEMP1, RUMY1, EGFL6, ENG, F3, FBXO39, FAM180A, ELN, EXO1, FBLN1, SACK1D, ESPL1, ERCC6L, FANCE, FBXO44, FDPS, ENHO, ELOVL4, ELF3, EGLN3, FEN1, FASLG, EYA1, FGF13, FDFT1, FBXO32, ELFN1
Column: 12915_2024_1993_MOESM2_ESM.pdf-14-EEF1A2

Genes (39): S100A12, RRM2, CAVIN1, RACGAP1, SCARA5, RTTN, RAB39A, S100A14, PRR5, PYCR1, REEP1, PTGFRN, RSRP1, PVALB, S100A10, RHNO1, PTGES3, SCUBE1, RLN3, RERG, RSPO3, RHOBTB2, RAD52, SCUBE3, PTTG2, RHOV, RRAD, SACS, SCG2, RASGEF1B, RSPO4, RRM1, PTPRC, RIPK3, RAPGEF3, SCN5A, RAX, SAG, PTGDS
Column: 12915_2024_1993_MOESM2_ESM.pdf-14-PRR33

Genes (39): FRMD4A, FTL, GIPR, GJC2, GABRG3, GABRG1, GSTT1, FREM2, GPR142, GFPT2, GABRA4, GTSE1, FRAS1, GFRA2, GLI1, GUSB, GPR37, GDPD5, GMNN, GDF9, GULP1, FTCD, GEM, GCNA, GLRA1, GPR153, GLIPR2, FKBP5, FOS, GGT5, GPD2, FOXM1, GJA5, CTSA, GPNMB, FST, GSR, GINS1, GPC3
Column: 12915_2024_1993_MOESM2_ESM.pdf-15-FHOD1

Genes (41): SLC38A4, SOX17, SLA, SLC7A5, SMC2, SLC7A1, SLC4A10, SGO1, SMC4, SERPINB6, SERPINF1, SH2D4A, SHISA8, SENP7, SOX8, SPC25, SLC13A5, SEMA6B, SPON2, SKA3, SLC7A3, SLC8B1, SPOCK2, SERPINF2, SHCBP1, SLC12A5, SIK1, SH2D4B, SLCO2B1, SNAP91, SPI1, SPAG5, SLC7A11, SMTNL2, SNAI1, SMAD7, SEMA6D, SLC39A5, SLBP, SMAD4, SNAI2
Column: 12915_2024_1993_MOESM2_ESM.pdf-15-SELENBP1

Genes (40): HKDC1, HSPH1, HMGCS1, HIC1, IL12B, HRH3, HSPB9, HPF1, IGFN1, HTR4, IGFALS, HELT, HYLS1, IGFBP4, IGFBP2, HSPB7, HES4, IL23A, HGF, IL2RG, HELZ2, IL34, HHATL, IDI2, HS3ST1, ID3, IL1R2, HMMR, ID4, HES1, HOXC8, IL13RA2, IGSF9B, IGSF21, HJURP, HMGN5, HPX, HSPB1, IFI6, ID1
Column: 12915_2024_1993_MOESM2_ESM.pdf-16-H2AFJ

Genes (38): SULT1E1, STEAP2, TMEM196, MEAK7, TAAR1, ST3GAL5, STC1, TACC1, TERF1, TF, MYMK, SRSF1, SYNDIG1L, TK1, TFPI, THYN1, TCEA3, STEAP1, STEAP3, TFF3, TMOD1, TGFBI, SRL, SULF2, SPTSSA, TFPI2, STARD8, SQSTM1, SULF1, TEDC1, CEMIP2, TENM2, TMEM45B, THSD7B, SPRY4, SYT7, TGFBR2, ST3GAL1
Column: 12915_2024_1993_MOESM2_ESM.pdf-16-SPP1

Genes (41): IRF6, HSCB, KCNK3, KIF23, KIF11, IPCEF1, KIF20A, KLHL31, KCNJ8, INCENP, KPNA7, IMPG2, ITPR3, KIF15, KNL1, KIF4B, IRF1, KANK3, KNSTRN, KCNQ1, ISLR, ISLR2, INHBA, KNTC1, ITGB3BP, KCNQ3, JCHAIN, KLF4, ITGA6, JPH3, KCTD12, KLF2, KIF18B, INTU, SHISAL1, KIF26A, KPNA2, KIF2C, IRX6, KIAA0513, INSIG1
Column: 12915_2024_1993_MOESM2_ESM.pdf-17-IL6

Genes (41): TSPAN7, TNNI1, TMTC4, VTN, UGT1A1, TNFSF15, TSPAN1, TSPAN32, VAV3, TPX2, TSPAN8, UAP1, UBE2U, TOP2A, TSPAN13, TPPP3, TPBGL, TRIM55, TSHZ2, TNFSF4, TTN, TNS4, TUBAL3, TIPE1, UNC5C, TRIB1, UBE2T, TNNT3, UTS2R, TP63, VWA1, TNNC1, TYMS, TMSB15B, TTK, UBASH3A, TTC16, TRIM54, TNNC2, TRAIP, TNNI2
Column: 12915_2024_1993_MOESM2_ESM.pdf-17-TMPRSS4

Genes (12): WNT6, WNT4, WDHD1, WNT5B, ZBTB32, WWC1, ZBTB26, XIRP1, ZNF106, ZC3H4, ZNF367, WSCD1
Column: 12915_2024_1993_MOESM2_ESM.pdf-18-WDFY4

Genes (33): ADAMTS20, ARX, ID4, LGALS3, CRABP1, ADAMTS14, FRMD4A, FTL, PLPP3, A4GALT, NFATC2, MMP2, INSIG1, MYOCD, IDI2, FTCD, GDF9, NDNF, SCARA5, HRH3, PRR5, IRF1, F2RL1, MBP, CILP, DLGAP5, ERBB4, PLA2G4A, CPE, CENPL, HMGCS1, CA5A, DIO3
Column: 12915_2024_1993_MOESM2_ESM.pdf-28-gene_id

Genes (5): ZBTB32, UTS2R, TSPAN32, TGFBR2, TMOD1
Column: 12915_2024_1993_MOESM2_ESM.pdf-29-SIK1

Paper: PMC11389323
